Paper: PMC6656888
Source: Rummagene, which extracts columns of genes from supplementary tables. Genes are given as human symbols even where the study used another organism, and not in the table's order.

Column: 41598_2019_47300_MOESM2_ESM.xlsx-pathway-Genes
Caption: Dataset 1
Genes (29): AMY1A, ADRB1, LDHC, CHAT, MICA, HTR1A, EGF, GHRL, TIGAR, DCXR, TAC1, ATP4A, SST, SLC2A2, OCLN, TFF1, DHDH, GPD1L, MLN, NOS1, SLC2A1, EPHX1, CHRM3, PER2, VIP, CALCA, PTH1R, SLC8A1, GAST

Column: 41598_2019_47300_MOESM2_ESM.xlsx-pathway-Unnamed_2
Caption: Dataset 1
Genes (23): GNAS, ADRB2, NOS2, SLCO1A2, AMY1B, XYLB, PTGER4, SLC2A2, ATP12A, GHSR, HTR2A, FGF1, SSTR2, GRP, D2HGDH, GPD1, MICB, GAST, LDHC, HIF1A, MLNR, ACHE, SLC8A2

Column: 41598_2019_47300_MOESM2_ESM.xlsx-pathway-Unnamed_3
Caption: Dataset 1
Genes (20): DHDH, GCK, ADCY6, SLC18A3, PVR, PARK7, FGF2, CCKBR, ATP4B, SLC8A3, SSTR1, GRPR, NOS3, SLCO1B3, ECE1, GPD2, AMY1C, ADRB3, LDHB, HTR3A

Column: 41598_2019_47300_MOESM2_ESM.xlsx-pathway-Unnamed_4
Caption: Dataset 1
Genes (13): SSTR3, ATP2B1, TRPM4, SLCO1B1, CHRM1, GNAS, FGF3, ADCY9, HTR2B, GNAQ, HAGH, GPAM, DLG1

Column: 41598_2019_47300_MOESM2_ESM.xlsx-pathway-Unnamed_5
Caption: Dataset 1
Genes (12): PLCB1, CHRM3, SSTR4, GPAT2, FGF4, ADCY1, DUSP22, HTR1B, ATP2B3, ATP1A1, PER2, PRKACA

Column: 41598_2019_47300_MOESM2_ESM.xlsx-pathway-Unnamed_6
Caption: Dataset 1
Genes (13): LDHC, HTR4, PRKACB, ATP2B4, FGF17, SSTR5, SLC10A1, ADCY2, PLCB2, ATP1A2, GPAT4, CHRM5, TRAF2

Column: 41598_2019_47300_MOESM2_ESM.xlsx-pathway-Unnamed_7
Caption: Dataset 1
Genes (12): PLCB3, FGF6, GATA3, ATP1A3, GNAQ, SLC22A7, HTR2C, PRKACG, ADCY3, LDHA, GPAT3, ATP2B2

Column: 41598_2019_47300_MOESM2_ESM.xlsx-pathway-Unnamed_8
Caption: Dataset 1
Genes (12): CHRM1, SLC22A8, FGF7, HTR5A, SLAMF1, MTCH2, AGPAT1, PLCB4, ADCY4, ATP1A4, GNA11, VDR

Column: 41598_2019_47300_MOESM2_ESM.xlsx-pathway-Unnamed_9
Caption: Dataset 1
Genes (12): ADCY5, ESR1, ATP1B4, FGF8, PNKD, PRKCA, SLC22A1, PLCB1, TNFSF4, CHRM3, AGPAT2, HTR1D

Column: 41598_2019_47300_MOESM2_ESM.xlsx-pathway-Unnamed_10
Caption: Dataset 1
Genes (12): NCR3, PRKCB, ADCY6, TRPV5, HTR7, CHRM5, PLCB2, HMGCR, FGF9, ATP1B1, AGPAT5, D2HGDH

Column: 41598_2019_47300_MOESM2_ESM.xlsx-pathway-Unnamed_11
Caption: Dataset 1
Genes (12): ADORA2A, KL, FGF10, PRKCG, HMGB1, ATP1B2, HTR3B, SCARB1, ADCY7, PARK7, PLCB3, LCLAT1

Column: 41598_2019_47300_MOESM2_ESM.xlsx-pathway-Unnamed_12
Caption: Dataset 1
Genes (12): HTR1F, ADORA2B, ATP1B3, ACTN3, ADCY8, PLCB4, EZR, LDLR, DNM1, MBOAT1, HLA-E, FGF11

Column: 41598_2019_47300_MOESM2_ESM.xlsx-pathway-Unnamed_13
Caption: Dataset 1
Genes (11): DNM2, PFKFB2, ADCY9, FGF12, MBOAT2, HTR6, IL4, ITPR1, FXYD2, NCEH1, ADRB1

Column: 41598_2019_47300_MOESM2_ESM.xlsx-pathway-Unnamed_14
Caption: Dataset 1
Genes (10): HTR1E, ITPR2, FGF13, ABCC8, DNM3, AGPAT3, ADRB2, CYP7A1, PRKACA, CD8A

Column: 41598_2019_47300_MOESM2_ESM.xlsx-pathway-Unnamed_15
Caption: Dataset 1
Genes (10): KCNJ11, PRKACB, AGPAT4, HTR3C, AP2A2, BTN3A3, FGF14, NR1H4, ITPR3, ADRB3

Column: 41598_2019_47300_MOESM2_ESM.xlsx-pathway-Unnamed_16
Caption: Dataset 1
Genes (11): PRKCA, RXRA, IL1B, CALML3, CACNA1C, GNPAT, HTR3E, DRD1, FGF16, AP2A1, PRKACG

Column: 41598_2019_47300_MOESM2_ESM.xlsx-pathway-Unnamed_17
Caption: Dataset 1
Genes (11): DRD5, FGF5, ADPRM, AP2B1, VAMP2, HTR3D, FOXP3, CACNA1D, PRKCB, CALM2, NR0B2

Column: 41598_2019_47300_MOESM2_ESM.xlsx-pathway-Unnamed_18
Caption: Dataset 1
Genes (11): CD55, FGF18, CALM3, IL2, SULT2A1, PLPP1, PRKCG, AP2M1, ADRA1A, CACNA1F, HRH2

Column: 41598_2019_47300_MOESM2_ESM.xlsx-pathway-Unnamed_19
Caption: Dataset 1
Genes (10): HTR4, SLC27A5, FGF19, CALM1, KCNQ1, CACNA1S, ADRA1B, AP2S1, PLPP3, HFE

Column: 41598_2019_47300_MOESM2_ESM.xlsx-pathway-Unnamed_20
Caption: Dataset 1
Genes (11): LTA, HTR5A, FGF20, KCNQ2, CLTA, CAMK2A, CALML6, PPP3CB, ADRA1D, BAAT, PLPP2

Column: 41598_2019_47300_MOESM2_ESM.xlsx-pathway-Unnamed_21
Caption: Dataset 1
Genes (11): KCNQ3, AQP9, STX7, CAMK2D, IL3, LPIN1, FGF21, CALML5, CHRM3, CLTB, HTR6

Column: 41598_2019_47300_MOESM2_ESM.xlsx-pathway-Unnamed_22
Caption: Dataset 1
Genes (11): TNF, FGF22, CALML4, BTN3A2, CLTC, HTR7, GNAQ, AQP8, KCNQ4, LPIN3, CAMK2B

Column: 41598_2019_47300_MOESM2_ESM.xlsx-pathway-Unnamed_23
Caption: Dataset 1
Genes (11): PLCB1, GNAS, LPIN2, RAB27A, CLTCL1, FGF23, CAMK2G, KCNQ5, CAMK2A, TNF, ABCG5

Column: 41598_2019_47300_MOESM2_ESM.xlsx-pathway-Unnamed_24
Caption: Dataset 1
Genes (11): ABCG8, NGF, PLCB2, IL3, B2M, KCNMA1, GNAL, RAB11A, CAMK2D, KCNJ2, DGKZ

Column: 41598_2019_47300_MOESM2_ESM.xlsx-pathway-Unnamed_25
Caption: Dataset 1
Genes (10): INS, PLCB3, KDM5D, CAMK2B, KCNU1, CALB1, KCNJ12, ABCB11, DGKD, ADCY1

Column: 41598_2019_47300_MOESM2_ESM.xlsx-pathway-Unnamed_26
Caption: Dataset 1
Genes (11): IGF1, FZD5, DGKI, IL4, ADCY2, ATP1A1, KCNMB1, KCNJ4, ABCC2, PLCB4, CAMK2G

Column: 41598_2019_47300_MOESM2_ESM.xlsx-pathway-Unnamed_27
Caption: Dataset 1
Genes (11): PDGFA, ADCY3, IL5, MYO1G, PRKCA, ATP1A2, MYLK, KCNMB2, DGKA, KCNJ14, ABCG2

Column: 41598_2019_47300_MOESM2_ESM.xlsx-pathway-Unnamed_28
Caption: Dataset 1
Genes (11): DGKE, PDGFB, ADCY4, ATP1A3, PRKCB, CA2, MYLK2, FADD, KCNMB3, IL6, CHRM2

Column: 41598_2019_47300_MOESM2_ESM.xlsx-pathway-Unnamed_29
Caption: Dataset 1
Genes (11): CHRM4, DGKB, KCNMB4, PRKCG, IFNA2, ADCY7, PDGFC, SLC4A2, ATP1A4, IL10, MYLK3

Column: 41598_2019_47300_MOESM2_ESM.xlsx-pathway-Unnamed_30
Caption: Dataset 1
Genes (11): MYLK4, ABCB1, PDGFD, KCNN1, ATP1B4, DGKH, ITPR1, IFNB1, ADCY8, IL13, GNAI1

Column: 41598_2019_47300_MOESM2_ESM.xlsx-pathway-Unnamed_31
Caption: Dataset 1
Genes (10): KCNN2, GNAI3, DGKG, CSF1, ITPR2, ATP1B1, HRH2, ADCY9, AGER, ABCB4

Column: 41598_2019_47300_MOESM2_ESM.xlsx-pathway-Unnamed_32
Caption: Dataset 1
Genes (10): ATP1B2, ITPR3, KITLG, GNAI2, NECTIN2, KCNN3, DGKQ, PRKACA, SLC9A1, GNAS

Column: 41598_2019_47300_MOESM2_ESM.xlsx-pathway-Unnamed_33
Caption: Dataset 1
Genes (10): KCNN4, RYR3, ADCY1, SLC4A5, ATP1B3, VEGFA, DGKK, PRKACB, SPN, GNAO1

Column: 41598_2019_47300_MOESM2_ESM.xlsx-pathway-Unnamed_34
Caption: Dataset 1
Genes (10): CALML3, TRPM4, ADCY2, ABCC3, CHPT1, PRKACG, FXYD2, VEGFB, GCG, GNB1

Column: 41598_2019_47300_MOESM2_ESM.xlsx-pathway-Unnamed_35
Caption: Dataset 1
Genes (10): ADCY3, GNB2, CEPT1, PLN, PGF, ABCC4, CALM2, KLK2, GLP1R, RAET1E

Column: 41598_2019_47300_MOESM2_ESM.xlsx-pathway-Unnamed_36
Caption: Dataset 1
Genes (10): CALM3, VEGFC, SLC51A, PLD1, GIP, ADCY4, ATP2A1, PTPRC, KLK1, GNB3

Column: 41598_2019_47300_MOESM2_ESM.xlsx-pathway-Unnamed_37
Caption: Dataset 1
Genes (10): BDKRB2, ADCY5, SLC51B, CALM1, GPR119, RSAD2, VEGFD, ATP2A3, GNB4, PLD2

Column: 41598_2019_47300_MOESM2_ESM.xlsx-pathway-Unnamed_38
Caption: Dataset 1
Genes (10): CALML6, HGF, ATP2A2, CTSH, GNAQ, ADCY6, ADCYAP1, GNB5, PLD3, KCNN2

Column: 41598_2019_47300_MOESM2_ESM.xlsx-pathway-Unnamed_39
Caption: Dataset 1
Genes (10): GNG2, ADCY7, ATP1A1, ANGPT1, ADCYAP1R1, CALML5, PLCB1, XCL1, STIM1, PLD4

Column: 41598_2019_47300_MOESM2_ESM.xlsx-pathway-Unnamed_40
Caption: Dataset 1
Genes (10): CALML4, LCAT, ADCY8, PLCB2, ANGPT2, STIM2, GNAS, GNG3, ATP1A2, GNL1

Column: 41598_2019_47300_MOESM2_ESM.xlsx-pathway-Unnamed_41
Caption: Dataset 1
Genes (10): IL20RB, GNG4, ATP1A3, NOS1, ADCY9, PLA2G10, ANGPT4, PLCB3, ORAI1, ADCY1

Column: 41598_2019_47300_MOESM2_ESM.xlsx-pathway-Unnamed_42
Caption: Dataset 1
Genes (10): ATP1A4, SST, ADCY2, ORAI2, EFNA1, PLCB4, GNG5, PLA2G2D, GUCY1A2, CLEC4G

Column: 41598_2019_47300_MOESM2_ESM.xlsx-pathway-Unnamed_43
Caption: Dataset 1
Genes (10): PLA2G2E, IL31RA, PRKCA, GUCY1A1, SSTR2, GNG7, ORAI3, EFNA2, ADCY3, ATP1B4

Column: 41598_2019_47300_MOESM2_ESM.xlsx-pathway-Unnamed_44
Caption: Dataset 1
Genes (10): P2RX7, GUCY1B1, EFNA3, CACNA1C, ADCY4, ATP1B1, GNG8, PLA2G3, PRKCB, GNAI1

Column: 41598_2019_47300_MOESM2_ESM.xlsx-pathway-Unnamed_45
Caption: Dataset 1
Genes (10): GNG10, EFNA4, PRKCG, ADCY5, PRKG1, PLA2G2F, CACNA1D, ATP1B2, GNAI3, TRAF6

Column: 41598_2019_47300_MOESM2_ESM.xlsx-pathway-Unnamed_46
Caption: Dataset 1
Genes (10): CACNA1F, PRKG2, PLA2G12A, GNG11, IL7R, EFNA5, ADCY6, GNAI2, ATP2B1, ATP1B3

Column: 41598_2019_47300_MOESM2_ESM.xlsx-pathway-Unnamed_47
Caption: Dataset 1
Genes (10): GNG12, ADCY7, EGFR, PRKACA, CD38, PRKCZ, PLA2G12B, CACNA1S, FXYD2, SLC8A1

Column: 41598_2019_47300_MOESM2_ESM.xlsx-pathway-Unnamed_48
Caption: Dataset 1
Genes (9): BST1, SCTR, FGFR1, PLA2G1B, ADCY8, PRKACB, GNG13, CACNA1A, CTSC

Column: 41598_2019_47300_MOESM2_ESM.xlsx-pathway-Unnamed_49
Caption: Dataset 1
Genes (9): PRKACG, GNGT1, GNAS, ZP3, FGFR2, ADCY9, CACNA1B, PLA2G5, BEST2

Column: 41598_2019_47300_MOESM2_ESM.xlsx-pathway-Unnamed_50
Caption: Dataset 1
Genes (9): GNGT2, CEACAM1, ATP4A, AQP5, CACNA1E, FGFR3, PRKACA, ADCY1, PLA2G2A

Column: 41598_2019_47300_MOESM2_ESM.xlsx-pathway-Unnamed_51
Caption: Dataset 1
Genes (9): FGFR4, KCNJ3, CACNA1G, ATP4B, ADCY2, ICAM1, PLA2G2C, ATP1A1, PRKACB

Column: 41598_2019_47300_MOESM2_ESM.xlsx-pathway-Unnamed_52
Caption: Dataset 1
Genes (9): ATP1A2, JAG1, KCNE2, NGFR, PRKACG, CACNA1H, PLA2G4E, ADCY3, KCNJ6

Column: 41598_2019_47300_MOESM2_ESM.xlsx-pathway-Unnamed_53
Caption: Dataset 1
Genes (9): PLA2G4A, EMP2, CACNA1I, INSR, ADCY4, PIK3CG, KCNQ1, CREB1, ATP1A3

Column: 41598_2019_47300_MOESM2_ESM.xlsx-pathway-Unnamed_54
Caption: Dataset 1
Genes (9): ADCY5, KCNJ1, IGF1R, CHRNA7, ATP1A4, AIRE, JMJD7-PLA2G4B, ATF2, PIK3R5

Column: 41598_2019_47300_MOESM2_ESM.xlsx-pathway-Unnamed_55
Caption: Dataset 1
Genes (9): PIK3R6, PLA2G4B, KDELR1, PDGFRA, ATF4, ADCY6, P2RX1, KCNJ2, ATP1B4

Column: 41598_2019_47300_MOESM2_ESM.xlsx-pathway-Unnamed_56
Caption: Dataset 1
Genes (9): KCNJ10, SMAD7, ADCY7, HRAS, ATP1B1, PLA2G4C, CREB3, PDGFRB, P2RX2

Column: 41598_2019_47300_MOESM2_ESM.xlsx-pathway-Unnamed_57
Caption: Dataset 1
Genes (9): P2RX3, KRAS, PLA2G4D, IL12RB1, KCNJ15, ATP1B2, CSF1R, ADCY8, CREB3L1

Column: 41598_2019_47300_MOESM2_ESM.xlsx-pathway-Unnamed_58
Caption: Dataset 1
Genes (9): KIT, CREB3L2, ATP1B3, ADCY9, HSPD1, P2RX4, PLA2G4F, KCNJ16, NRAS

Column: 41598_2019_47300_MOESM2_ESM.xlsx-pathway-Unnamed_59
Caption: Dataset 1
Genes (9): P2RX5, PLA2G6, FXYD2, IL23R, CREB3L3, FLT1, MAP2K1, CFTR, PRKACA

Column: 41598_2019_47300_MOESM2_ESM.xlsx-pathway-Unnamed_60
Caption: Dataset 1
Genes (9): MAPK1, KCNK2, P2RX7, WAS, FLT4, ATP2B1, CREB3L4, PLB1, PRKACB

Column: 41598_2019_47300_MOESM2_ESM.xlsx-pathway-Unnamed_61
Caption: Dataset 1
Genes (9): SLC11A1, ATP2B3, KCNK10, PLAAT3, KDR, P2RX6, MAPK3, PRKACG, CREB5

Column: 41598_2019_47300_MOESM2_ESM.xlsx-pathway-Unnamed_62
Caption: Dataset 1
Genes (9): CFTR, ATP1A1, LPCAT2, MET, GRIN1, SASH3, ATP2B4, FOS, ATF6B

Column: 41598_2019_47300_MOESM2_ESM.xlsx-pathway-Unnamed_63
Caption: Dataset 1
Genes (9): ATP1A2, PDX1, GRIN2A, TEK, CHRNA7, SLC4A4, ATP2B2, LPCAT1, IL23A

Column: 41598_2019_47300_MOESM2_ESM.xlsx-pathway-Unnamed_64
Caption: Dataset 1
Genes (9): ATP1A3, SLC12A2, CYRIB, LPCAT4, CHRNA4, GRIN2C, EPHA2, INS, AQP4

Column: 41598_2019_47300_MOESM2_ESM.xlsx-pathway-Unnamed_65
Caption: Dataset 1
Genes (9): CHRNB2, LPCAT3, ATP1A4, NLRP3, KCNN4, GRB2, RAPGEF4, AQP1, GRIN2D

Column: 41598_2019_47300_MOESM2_ESM.xlsx-pathway-Unnamed_66
Caption: Dataset 1
Genes (9): ATP1B4, CADM1, SOS1, LYPLA1, RIMS2, RYR1, CHRNA3, SLC10A2, KCNMA1

Column: 41598_2019_47300_MOESM2_ESM.xlsx-pathway-Unnamed_67
Caption: Dataset 1
Genes (9): SOS2, SLC4A2, RYR2, PCLO, PLA2G15, SLC5A1, ATP1B1, IL12B, CHRNB4

Column: 41598_2019_47300_MOESM2_ESM.xlsx-pathway-Unnamed_68
Caption: Dataset 1
Genes (9): HRAS, SLC9A3, ATP1B2, IL12A, RAB3A, CHRNA6, SLC9A1, LYPLA2, RYR3

Column: 41598_2019_47300_MOESM2_ESM.xlsx-pathway-Unnamed_69
Caption: Dataset 1
Genes (9): KRAS, CYSLTR1, PNPLA6, TRPV6, ADCY1, SLC2A1, CLC, ATP1B3, CCKAR

Column: 41598_2019_47300_MOESM2_ESM.xlsx-pathway-Unnamed_70
Caption: Dataset 1
Genes (9): LILRB1, CHRM3, NRAS, PNPLA7, CYP3A4, SLC9A1, ADCY2, CYSLTR2, MUC5B

Column: 41598_2019_47300_MOESM2_ESM.xlsx-pathway-Unnamed_71
Caption: Dataset 1
Genes (9): FFAR1, UGT2B4, CHRM2, RAF1, CRTAM, GPCPD1, ADCY3, MUC7, SLC9A4

Column: 41598_2019_47300_MOESM2_ESM.xlsx-pathway-Unnamed_72
Caption: Dataset 1
Genes (8): CA2, ADCY4, PRH2, MAP2K1, GNAQ, ADRA1A, MAP3K7, CHAT

Column: 41598_2019_47300_MOESM2_ESM.xlsx-pathway-Unnamed_73
Caption: Dataset 1
Genes (8): ADRA1B, SLC26A7, MAP2K2, PRH1, ACHE, GNA11, RIPK3, ADCY5

Column: 41598_2019_47300_MOESM2_ESM.xlsx-pathway-Unnamed_74
Caption: Dataset 1
Genes (8): CHKA, SLC4A2, ADCY6, PRB1, PLCB1, MAPK1, ADRA1D, MALT1

Column: 41598_2019_47300_MOESM2_ESM.xlsx-pathway-Unnamed_75
Caption: Dataset 1
Genes (8): ACTB, AGTR1, PLCB2, CD46, MAPK3, PRB2, ADCY7, CHKB

Column: 41598_2019_47300_MOESM2_ESM.xlsx-pathway-Unnamed_76
Caption: Dataset 1
Genes (7): ADCY8, DMBT1, EDNRA, IL6, PHOSPHO1, IRS1, PLCB3

Column: 41598_2019_47300_MOESM2_ESM.xlsx-pathway-Unnamed_77
Caption: Dataset 1
Genes (7): TLR2, ADCY9, PLCB4, CST1, DENND1B, PCYT1B, EDNRB

Column: 41598_2019_47300_MOESM2_ESM.xlsx-pathway-Unnamed_78
Caption: Dataset 1
Genes (7): ZBTB1, CST2, PRKACA, PCYT1A, F2R, TLR4, ITPR3

Column: 41598_2019_47300_MOESM2_ESM.xlsx-pathway-Unnamed_79
Caption: Dataset 1
Genes (7): GRM1, CST3, PRKACB, SELENOI, RAC1, RYR2, RFTN1

Column: 41598_2019_47300_MOESM2_ESM.xlsx-pathway-Unnamed_80
Caption: Dataset 1
Genes (6): PRKACG, IGH, VAMP2, CST4, ETNK1, GRM5

Column: 41598_2019_47300_MOESM2_ESM.xlsx-pathway-Unnamed_81
Caption: Dataset 1
Genes (6): CREB1, CST5, SYK, ETNK2, STX1A, GRPR

Column: 41598_2019_47300_MOESM2_ESM.xlsx-pathway-Unnamed_82
Caption: Dataset 1
Genes (6): CD19, PCYT2, ATF4, HTN1, SNAP25, HRH1

Column: 41598_2019_47300_MOESM2_ESM.xlsx-pathway-Unnamed_83
Caption: Dataset 1
Genes (6): PRKCA, HTR2A, CREB3, HTN3, PIK3AP1, ETNPPL

Column: 41598_2019_47300_MOESM2_ESM.xlsx-pathway-Unnamed_84
Caption: Dataset 1
Genes (6): CREB3L1, STATH, PRKCB, GH1, PEMT, HTR2B

Column: 41598_2019_47300_MOESM2_ESM.xlsx-pathway-Unnamed_85
Caption: Dataset 1
Genes (6): GH2, HTR2C, PRKCG, CREB3L2, CDS1, LYZ

Column: 41598_2019_47300_MOESM2_ESM.xlsx-pathway-Unnamed_86
Caption: Dataset 1
Genes (5): CREB3L3, CSH1, LHCGR, CDS2, LPO

Column: 41598_2019_47300_MOESM2_ESM.xlsx-pathway-Unnamed_87
Caption: Dataset 1
Genes (5): PTDSS1, CAMP, CREB3L4, CSH2, NTSR1

Column: 41598_2019_47300_MOESM2_ESM.xlsx-pathway-Unnamed_88
Caption: Dataset 1
Genes (5): PTDSS2, AMY1A, CREB5, OXTR, PRL

Column: 41598_2019_47300_MOESM2_ESM.xlsx-pathway-Unnamed_89
Caption: Dataset 1
Genes (5): AMY1B, CAMK2A, AVPR1A, OSM, PISD

Column: 41598_2019_47300_MOESM2_ESM.xlsx-pathway-Unnamed_90
Caption: Dataset 1
Genes (5): AMY1C, AVPR1B, IL2, PGS1, CAMK2D
